Paper: PMC10042429
Source: Rummagene, which extracts columns of genes from supplementary tables. Genes are given as human symbols even where the study used another organism, and not in the table's order.

Column: 11262_2023_Article_1985.nxml--Gene
Caption: FR-DEGs between DENV infected and healthy individuals has a total of 34 nodes and **5**  Top 10 FR-DEGs identified from PPI network by any of the four algorithms (MCC, MNC, Degree, or EPC) of CytoHubbaIL6JUNHRASCAV1PTGS2ATF3HSPA5XBP1EIF2S1CDKN2ATFRC
Genes (11): PTGS2, EIF2S1, IL6, ATF3, HRAS, TFRC, JUN, CDKN2A, CAV1, XBP1, HSPA5

Column: 11262_2023_Article_1985.nxml--FR-DEGs
Genes (35): LAMP2, GPT2, STMN1, HELLS, RRM2, ATF3, IL6, NQO1, PSAT1, CISD1, NRAS, PML, ENPP2, HSPA5, FH, GOT1, PRDX1, CAV1, JUN, AURKA, HRAS, MTDH, SLC40A1, GABARAPL1, EIF2S1, TFRC, CDKN2A, TSC22D3, AIFM2, SLC1A4, XBP1, ALOX5, GABPB1, SCD, BID

Column: 11262_2023_1985_MOESM2_ESM.xlsx-Sheet2-Supplementary_Table_1_The_details_and_classification_of_FRGs
Caption: Supplementary file2 (XLSX 20 KB)
Genes (104): HMOX1, HERPUD1, GABPB1, AURKA, TFAP2C, TUBE1, ANGPTL7, TFRC, HNF4A, DRD5, STMN1, RGS4, ATP5MC3, EIF2AK4, TXNIP, NNMT, XBP1, ATF3, VLDLR, IL6, ZNF419, EIF2S1, TRIB3, ELAVL1, ZFP69B, DDIT4, ALOX15, TF, NCF2, OXSR1, ATF4, DDIT3, RELA, ACSF2, LURAP1L, KLHL24, CBS, HSPB1, AGPAT3, NFE2L2, HBA1, CAPG, GPT2, UBC, HAMP, MAFG, HIC1, SLC2A6, SELENOS, CEBPG, GDF15, FTH1, CHAC1, PRDX1, ALB, PTGS2, BNIP3, TXNRD1, SETD1B, MT3, YWHAE, NOS2, NGB, SP1, ALOX5, ASNS, SLC7A11, GPX4, SLC1A4, HAVCR1, SLC7A5, ARRDC3, HSD17B11, STEAP3, CXCL2, MAPK14, JDP2, SLC2A3, MAP3K5, RPL8, ALOX12, FTL, RRM2, GPX2, SLC2A12, SLC2A14, ATP6V1G2, TSC22D3, SLC2A8, SLC2A1, DRD4, SRXN1, VEGFA, DUSP1, HMGB1, PSAT1, RIPK1, SESN2, IREB2, PCK2, PLIN4, IL33, SLC3A2, SLC40A1

Column: 11262_2023_1985_MOESM2_ESM.xlsx-Sheet2-Unnamed_4
Caption: Supplementary file2 (XLSX 20 KB)
Genes (104): EGFR, SLC38A1, BAP1, SAT1, G6PD, ALOX5, PRKAA2, HMOX1, CDO1, ALOX12, RPL8, WIPI2, ANO6, ATG16L1, KRAS, ALOXE3, FBXW7, HIF1A, CDKN2A, ACVR1B, TLR4, CS, SIRT1, NOX4, EGLN2, EMC2, ATM, PIK3CA, ATG13, NCOA4, MAPK14, TFRC, MAP1LC3A, LPCAT3, CARS1, EPAS1, ZEB1, BECN1, ATP5MC3, MAPK3, IREB2, GLS2, ALOX12B, TP53, MIOX, PRKAA1, GABARAPL2, PGD, KEAP1, TF, PEBP1, GABARAPL1, ACO1, TGFBR1, MAPK8, CHAC1, ATF3, YY1AP1, ACSL4, ALOX15B, TFR2, HRAS, BID, LPIN1, DPP4, VDAC2, ABCC1, ELAVL1, NOX3, FLT3, MYB, MAPK1, SLC1A5, ALOX15, DUOX1, SOCS1, ACSF2, NOX1, ULK2, IFNG, NRAS, ULK1, ATG3, TNFAIP3, GOT1, LONP1, HMGB1, ATG4D, MTDH, SNX4, ATG5, BACH1, HILPDA, MAPK9, WIPI1, CYBB, SCP2, PHKG2, DUOX2, NOX5, DNAJB6, IDH1, PANX1, ATG7

Column: 11262_2023_1985_MOESM2_ESM.xlsx-Sheet2-Unnamed_8
Caption: Supplementary file2 (XLSX 20 KB)
Genes (61): CBS, PLIN2, JUN, AKR1C1, ACSL3, AKR1C3, CAV1, FH, NQO1, NF2, LAMP2, SESN2, RB1, FANCD2, CHMP5, ATF4, HELLS, SRC, AIFM2, GPX4, HSPA5, CISD1, CD44, ISCU, TMBIM4, FTMT, NFE2L2, MT1G, NFS1, HSPB1, HMOX1, FTH1, GCLC, CISD2, SCD, PROM2, HSF1, OTUB1, ENPP2, AKR1C2, CA9, SQSTM1, FADS2, SLC3A2, PRDX6, VDAC2, ZFP36, TP63, HIF1A, STAT3, GCH1, SLC40A1, MTOR, BMAL1, CHMP6, MUC1, CDKN1A, SLC7A11, BRD4, TP53, PML

Column: 11262_2023_1985_MOESM2_ESM.xlsx-Sheet2-Unnamed_12
Caption: Supplementary file2 (XLSX 20 KB)
Genes (28): ATF4, HIF1A, VDAC2, HSPB1, ALOX5, TP53, HMGB1, FTH1, ALOX12, SESN2, SLC40A1, ACSF2, IREB2, ELAVL1, GPX4, SLC7A11, CBS, MAPK14, HMOX1, ALOX15, RPL8, ATP5MC3, NFE2L2, ATF3, TF, SLC3A2, TFRC, CHAC1
